Paper: PMC8473825
Gene lists read by software from the paper's tables and supplementary files (Rummagene). Names were converted to human gene symbols, whatever the organism studied; row order is not kept.

Column: fonc-11-732743.nxml--Gene
Caption: 5. The cellular functions of the six proteins identified by IPA are shown in **Table 2**  The cellular function of the six EV proteins identified by IPAAPOFKELPDE5ACFBGCLMATIC
Genes (6): APOF ATIC GCLM KEL PDE5A CFB
